Paper: PMC4240822
Source: Rummagene, which extracts columns of genes from supplementary tables. Genes are given as human symbols even where the study used another organism, and not in the table's order.

Column: 40246_2014_19_MOESM1_ESM.docx-0-Gene
Genes (38): AGK, BFSP1, BFSP2, CHMP4B, CRYAA, CRYAB, CRYBA1, CRYBA2, CRYBA4, CRYBB1, CRYBB2, CRYBB3, CRYGB, CRYGC, CRYGD, CRYGS, EPHA2, EYA1, FOXE3, FYCO1, GALK1, GCNT2, GJA3, GJA8, HSF4, LIM2, MAF, MIP, NHS, PAX6, PITX3, PXDN, SIL1, SLC16A12, TDRD7, UNC45B, VIM, WFS1

Column: 40246_2014_19_MOESM3_ESM.docx-0-Gene_Symbol
Genes (32): BFSP1, BFSP2, CRYAA, CRYAB, CRYBA1, CRYBA4, CRYBB1, CRYBB3, CRYGB, CRYGC, CRYGD, EPHA2, EYA1, FOXE3, FTL, FYCO1, GALK1, GCNT2, GJA3, GJA8, HSF4, MAF, NHS, PAX6, PITX3, PXDN, SIL1, SLC16A12, TDRD7, UNC45B, VIM, WFS1
